Source: Rummagene, which extracts columns of genes from supplementary tables. Genes are given as human symbols even where the study used another organism, and not in the table's order.

Genes (316): ABCB1 ACAA2 ADH6 ADIRF AGMAT AHCYL2 ALDH1A1 ALDH1B1 ANGPT1 ANKRD37 ANKRD40CL ANOS1 ANTXR1 ARRDC4 ASCL1 ATAD5 ATP5F1D ATP6V0A2 BGN BHLHE40 BIRC3 BLM BMP2 BNIP3 BNIP3L BRCA2 BRIP1 BST2 C1orf116 C1orf210 CA9 CAMK4 CBX5 CCDC196 CCL20 CCND2 CCR1 CD180 CD33 CD68 CDC25A CDC42EP5 CDC6 CDCA7 CEACAM1 CEACAM5 CEACAM6 CEACAM7 CELF2 CENPU CES1 CKB CLCN5 CLDN3 CLIC3 CLRN3 CLSPN CMPK2 COL12A1 COXFA4L2 CPED1 CRIPTO CSMD3 CSRNP3 CXCL10 CXCL11 CYP1A1 CYP24A1 CYP2J2 CYP3A5 CYP4F12 DAB2 DACH1 DAPP1 DDC DDIAS DDIT4 DDX60 DIO3 DOCK11 DPP4 DTL E2F8 EDAR EFNB1 ELAPOR1 ENO2 ENTPD2 ETV4 EXO1 FA2H FABP1 FAM111B FAM171A1 FANCB FANCI FANCM FEN1 FFAR4 FGD1 FGFBP1 FIGNL1 FIRRM FLOT1 FRY FUT3 FXYD3 GALC GDF15 GEN1 GINS2 GJA1 GPA33 GPRC5A H1-0 H2AC4 H3C6 HCN1 HELLS HFE HLA-DRA HMCES HMGCS1 HMGCS2 HTR1D IFI16 IFI27 IFI44 IFI44L IFI6 IFIT1 IFIT3 IFITM1 IFITM2 IFITM3 IGFBP4 IL1A IL1B IL1RN IL27RA IL2RG IL33 IL37 INSIG2 IQGAP2 IRAK3 IRF7 IRF9 IRS2 ITGB8 ITM2A KCNH2 KDM7A KIT KLF2 KLK1 KLK11 LCN15 LCN2 LEMD1 LGALS4 LGALS9B LIPG LMNB1 LRATD1 LRIG1 LRP4 LRRC31 LY75-CD302 LYRM7 LYZ MAGEB2 MAP3K20 MCM10 MCM2 MCM5 MCM6 MCM9 MKNK2 MLLT3 MT1A MTARC1 MUC2 MX1 MX2 MXD1 MYH13 NAGPA NDC80 NDRG1 NIBAN1 NLRP11 NOS3 NOX1 NRN1 NRSN2 NUPR1 NYNRIN OAS1 OAS2 OASL OIP5 OLFM4 ORC1 OTULINL P4HA1 PADI1 PADI3 PARM1 PCBP3 PCK1 PDE10A PDE8B PDK1 PDSS1 PDZK1IP1 PFKFB3 PGAP1 PIGW PIM1 PKD2 PLA2G2A PLA2G4A PLAC8 PLCE1 PLIN2 PLOD2 PLPPR1 PLSCR1 POLE2 PRDM8 PRIM1 PRKAR2B PRR15L PTCH1 PTGS2 PTP4A3 QSOX1 RASA4 REG4 RHOB RHOBTB3 RIN2 ROBO1 RRAS RSAD2 RTKN2 RUBCNL SACK1B SAMD9L SEMA3F SERPINA6 SERPINI1 SGCE SGPL1 SHCBP1 SLC10A2 SLC10A5 SLC22A15 SLC25A13 SLC35D1 SLC38A4 SLC39A6 SLC44A4 SLC44A5 SLC6A19 SLC6A20 SMC2 SMIM24 SMIM3 SORBS1 SPAG4 SPTLC3 ST3GAL1 STARD13 STC1 SUV39H2 TAF5 TBX5 TCEA3 TCIM TFF1 TFF2 TFF3 TGFB2 TLDC2 TM4SF1 TMC8 TMEM168 TMEM238 TMEM35A TMEM45B TNFRSF11A TNS4 TRPM8 TSPAN1 TSPAN8 TTPA TXNIP TYMS UBR7 UGT2B10 UHRF1 USP6NL UST UTP20 VEGFA XAF1 YBX2 ZBTB2 ZFP36 ZNF69 ZNF703 ZNF714 ZP3 ZW10
Column: oncotarget-07-56558-s003.xls-Feuil1-Gene_Symbol
Caption: LS174T clones (i.e. LS PXR2 and LS PXR6; Supplementary Figure S4a) in which microarray (**Supplementary Table S3**)

Paper: PMC5302934
